Source: Rummagene, which extracts columns of genes from supplementary tables. Genes are given as human symbols even where the study used another organism, and not in the table's order.

Genes (516): ABCD3 ABRACL ACSL4 ACSM3 ACSS1 ACTN4 ADAR ADGRG1 AFDN AMH AMIGO2 AMOT ANKH ANXA6 APEX1 APLP2 APOA1 AQP3 ARAP2 ARHGAP23 ARHGAP29 ARHGEF10 ARL4A ARL4D ARNT2 ASPNAT ASS1 ATP1A1 ATP2A2 ATP2B4 ATP2C1 AXL BASP1 BAZ2A BCAS3 BCORL1 BGN BMPR2 BNIP3 BOD1L1 BRICD5 BST2 BTG3 C11orf96 C1orf115 C1orf122 CADM1 CALM1 CAMK2N1 CAMSAP3 CAV2 CBX1 CC2D1A CCDC170 CCDC73 CCND1 CCT4 CCT8 CD81 CD9 CDCA7L CDH2 CDK4 CDKN1C CEMIP2 CERCAM CHML CHPF CHST3 CITED1 CITED2 CKAP4 CKB CLCN3 CLDN11 CLNS1A CLTC CLU CMAS CMIP CMTM3 CMTR1 CNBP CNP CNTFR COL14A1 COL18A1 COL2A1 COL3A1 COL9A1 COL9A2 COPE CORO2A COXFA4L3 CPD CPXM1 CRABP2 CRIPTO CRMP1 CRTC3 CRYM CSTB CTTN CUL4B CYB5A CYP11A1 CYP17A1 CYP27A1 CYTL1 DAG1 DBN1 DCBLD2 DDAH2 DDIT4 DEPP1 DES DHH DIPK2A DLK1 DMKN DPP10 DPYSL2 DPYSL3 DSEL DSP DST DUSP2 ECHDC2 EEIG1 EIF3D EIF3E EIF3H ELK1 ELOVL2 ELP1 EMP2 EMX2 ENC1 ENDOD1 ENHO EPCAM EPHB1 EPHX1 EPS8 ERBB3 ERBB4 FAM162A FAM89A FAT1 FATE1 FBLN1 FBXL19 FCGRT FGFR1 FHOD3 FILIP1L FKBP4 FLNA FLNB FLRT3 FMNL2 FN3K FRMD4B FRMD8 FRMPD1 FRZB FSTL3 GAL3ST4 GALNT1 GAS2L1 GAS6 GATA5 GDI2 GJB1 GMPR GNA12 GNG7 GPAT3 GPC1 GPC3 GPC6 GPRC5B GRID2 GSN GSTM4 GYG1 HECW2 HIF3A HK2 HLTF HMGB3 HMGN5 HOPX HPRT1 HR HRK HUWE1 ID1 ID2 ID4 IDH2 IFT57 IGF1R IGF2 IGFBP3 IGFBP5 IGFBP7 IGSF9B IL6R ILDR2 IMPDH2 INHA INHBB IQGAP1 ITGA6 ITGAV ITGB5 ITPRID2 JAM2 JUND KIAA1210 KIAA1958 KIF1B KIF21A KIF5C KLHDC8A KLHL15 KLHL42 KTN1 LAMA1 LAMC1 LDB2 LDHA LDOC1 LENG8 LGALS1 LHX9 LIMA1 LIMCH1 LIMD2 LIMS2 LMNA LMO4 LONRF2 LRP8 LRPAP1 LRRC17 LRRC75B LRRTM1 LSR LY6H LYPD1 MACROH2A2 MAMLD1 MAP1B MAP1LC3A MAP3K21 MAP4K4 MAPK1 MARCKS MBNL2 MBOAT7 MDFI MED25 MEIS2 MEST MFAP2 MFAP4 MICAL2 MIMS2 MLLT11 MMP15 MMP2 MPRIP MPZ MPZL1 MT-ND1 MT-ND4 MT-ND4L MTCL1 MTCL2 MTSS1 MYADM MYH9 MYL9 MYLK MYO6 NABP1 NANS NCKAP1 NDN NES NFIC NICOL1 NIPSNAP1 NKX3-1 NMT2 NOB1 NOSTRIN NOTCH2 NPNT NPW NPY NR2F2 NRIP1 NRK NRXN3 NSG1 OBSL1 OCIAD2 OCRL OPN3 OSBPL11 PABIR3 PAFAH1B3 PDK3 PDLIM1 PDLIM4 PDXK PGP PHF10 PHF24 PHLDA1 PJA2 PKN1 PLAAT1 PLAAT3 PLAGL1 PLEKHA2 PLEKHB1 PLEKHG1 PLK2 PLP1 PLXNC1 POLD2 POMGNT1 PPA1 PPIF PPP1R14A PPP1R15A PPP1R1A PPP1R9A PPP2CB PPP3CA PRDX1 PRDX2 PRDX4 PREX1 PRKAR2B PRKCI PRMT9 PRNP PRPS2 PRXL2A PSME4 PTN PTP4A2 PTPN14 PWWP3A PWWP3B PYCR1 QKI QPRT RAB34 RBMX RDX REEP1 RELL1 REXO1 RIC3 RIMS4 RNASE1 RND3 RNF19A ROBO1 RPL36A RPRM RSL1D1 RUFY3 S100A10 S100A11 S100A13 S100A16 S100A6 SATB1 SCML2 SCRG1 SDC4 SEC14L1 SELENOP SEMA6A SEMA7A SEPTIN6 SERPINA5 SERPINE2 SERPINF1 SESN1 SFRP1 SGK1 SH3BP5 SHOC2 SHTN1 SINHCAF SLAIN1 SLC12A5 SLC16A3 SLC1A6 SLC25A4 SLC25A45 SLC27A3 SLC35F2 SLC39A14 SLC41A1 SLC4A7 SLC52A3 SLC7A5 SLITRK2 SLK SMARCA1 SMIM1 SMOC1 SMYD3 SNAI2 SNTA1 SOCS3 SOX10 SOX11 SOX4 SOX9 SP3 SPARC SPEG SPHK1 SPOCK2 SPTAN1 SRGAP1 SRGAP3 SRP9 SSBP4 STAT3 STING1 STK10 STK24 STRA6 SUSD3 SVIL SVIP SYCN SYNE2 SYT11 TAB3 TAC1 TACC1 TACSTD2 TAGLN2 TANC2 TAOK3 TAX1BP1 TCAF1 TEAD1 TEAD2 TENT5C THEMIS2 TIMP2 TJP1 TLE4 TMC5 TMEM106C TMEM123 TMEM132A TMEM14A TMEM167A TMEM176B TMEM181 TMX4 TNNI1 TNNI3 TOX TPM4 TRIM28 TRIM47 TRIM55 TRIM8 TRPC5OS TSC22D3 TSLIG3A TSPYL2 TSTD1 TTYH1 TUBB UBR3 UBTD1 USP13 VCAN VCL WDFY2 WIPF3 WNK1 WNT2B WNT6 WWC2 WWTR1 XPR1 YPEL2 ZBTB20 ZBTB38 ZBTB7C ZEB2 ZFAND5 ZFP36 ZFP36L1 ZMYND8 ZNF22 ZNF280B ZNF503 ZYX
Column: ijbsv21p6599s4.xlsx-Supp_Table_3_-_DEA_Serto_v_Pre-Supplementary_Table_3_-_DEA_Sertoli_v_Pre-supporting_XY_Human

Genes (847): AARD AASDHPPT ABCB10 ABHD17A ABRACL ACAA2 ACADL ACADVL ACSBG1 ACTG1 ACTR6 ACVRL1 ADAM8 ADAMTS1 ADAMTS16 ADAMTS9 ADGRA3 ADGRL1 ADGRL3 ADIPOR1 ADK ADM ADORA1 AFF3 AHSA1 AKAP12 AKR1B1 ALDH1B1 ALKBH7 AMH AMHR2 ANGPTL4 ANKRD13A ANP32B ANXA2 AP3S1 APEX1 APOE APOOL APP APRT ARGLU1 ARHGAP29 ARHGDIG ARIH1 ARLN ARMCX2 ARMCX3 ARMCX6 ARPC1B ARPC3 ARPC4 ARPP19 ASNS ATF3 ATP1B2 ATP2A2 ATP2B1 ATP2B4 ATP5F1B ATP5ME ATP6AP2 ATP6V0E1 ATXN10 BAD BAG1 BAG3 BAMBI BARX2 BASP1 BCL7C BIRC5 BLMH BLTP3B BMP2 BNC2 BOK BOLA3 BRICD5 C11orf71 C1QTNF4 C1QTNF7 C1orf35 C5orf34 CACFD1 CACHD1 CALD1 CALU CAMKK2 CASP3 CCDC61 CCDC85B CCL17 CCNA2 CCNG2 CCNJL CCT2 CCT3 CCT4 CCT5 CCT7 CCT8 CD164 CD2AP CD63 CDC16 CDC37 CDC42EP3 CDC42EP5 CDC42SE1 CDCA3 CDCA8 CDKN1A CDKN1C CEBPD CELF2 CENPA CENPF CENPV CENPW CERS5 CGNL1 CHCHD10 CHCHD4 CHIC2 CHKA CHP2 CITED1 CKS1B CLIC1 CLPX CLTA CLTB CLU CMTM7 CNN2 CNOT2 COL14A1 COL18A1 COL27A1 COL4A1 COL4A2 COL9A2 COLEC12 COLGALT1 COPE COPS2 COPS4 COPS5 COPS6 CORO1B COTL1 COX7A1 CPA1 CPA2 CPNE8 CPXM1 CREB3L2 CRNKL1 CSNK1D CSNK1G3 CSNK2B CTNNA1 CTPS2 CTSF CTXN1 CUL1 CUL4B CXXC5 DAG1 DAPK1 DAZAP1 DBN1 DCT DCTN2 DDIT4L DDR1 DEFB123 DHH DHRS1 DHRS3 DLGAP4 DNAJA1 DNAJA2 DNAJB1 DNAJB4 DNAJB9 DNAJC19 DNAJC7 DOC2B DOCK4 DOCK7 DOCK9 DPF3 DRP2 DSP DST DTNA DTX1 DTX2 DUSP15 DUSP18 DUT ECH1 ECHS1 ECI1 EDN1 EFHD1 EFHD2 EFNB1 EGR1 EID1 EIF2S1 EIF3D EIF3L EIF3M EIF4A1 EIF4EBP1 EIF6 EMB EMD EMP3 EMX2 EPB41L2 EPDR1 EPS8 ERVW-1 ESPN ETFBKMT EVA1B EVL EXOC3L2 F11R FABP3 FABP5 FAM110A FAM174A FAM181B FAM3C FAM50A FAT1 FBLN2 FBRSL1 FBXO17 FDX1 FEZ2 FGFR2 FH FHL2 FKBP10 FKBP1C FKBP5 FKBP9 FLRT3 FMNL2 FNTA FOLR1 FOSB FOXJ3 FOXP4 FRMD6 FSCN1 FST FUCA1 FXYD6 GABRA4 GADD45A GADD45G GALK1 GALNT1 GART GAS1 GATA6 GATM GCHFR GDI2 GDNF GDPD1 GEM GET4 GFRA3 GK5 GKAP1 GLOD4 GLRX3 GLRX5 GLUL GM2A GMPS GNA12 GNB1 GNG2 GPC1 GPC3 GPI GPM6B GRB10 GREM2 GSN GSTK1 GSTM2 GSTO1 GTF2A1 GTF2A2 GTF2E2 GXYLT2 HABP4 HADHA HADHB HBP1 HDAC1 HDAC3 HEY1 HK2 HMGB3 HMOX1 HMOX2 HNRNPA0 HNRNPH3 HOXB9 HS3ST1 HSBP1L1 HSD17B1 HSD17B10 HSD17B11 HSD17B3 HSP90AA1 HSPA8 HSPB1 HSPD1 IDH1 IDH3B IDH3G IDI1 IER2 IER3 IFNAR1 IFNAR2 IGF1 IGF2 IGF2BP1 IGFBP4 IGFBP5 IMP3 IMPDH2 ING2 INHBB INPP1 IP6K2 ISLR2 ISYNA1 ITPKB JAM2 JSRP1 JUN KAZALD1 KCTD14 KDELR1 KDM3A KDM7A KIAA1217 KIF21A KIF23 KIF26A KITLG KLF7 KLHL13 KLHL23 KMT5A KNOP1 KRAS KRT18 KYAT3 LAMP1 LAPTM4B LDHA LEF1 LGR4 LHX9 LIMA1 LIMCH1 LIMD2 LITAF LMNB1 LPL LRRC42 LRRC58 LTA4H LTBP1 LZTS1 MAFF MAGED2 MAGI1 MAML3 MAN1A1 MAOA MAP3K1 MAP3K21 MAP7 MAPK13 MAPK3 MAPKAPK2 MAST4 MATN2 MBP MCAM MCRIP2 MDH1 MDH2 ME1 ME2 MED22 MEF2A MEF2C MEIS1 MEIS2 MEMO1 MEST METTL24 MGAT4B MGST3 MID1IP1 MLEC MMD2 MMP11 MPZL1 MRO MRPS24 MSI1 MSX1 MTA3 MYBPC3 MYH9 MYL9 MYLK MYO18A MYO7A N4BP2L1 NAAA NAP1L1 NARS2 NAV1 NCOA7 NCOR2 NDFIP1 NDN NDUFA9 NDUFC1 NDUFS2 NDUFV1 NEDD9 NES NET1 NFXL1 NID1 NISCH NMT2 NOP53 NOPCHAP1 NPPC NR0B1 NR2F2 NRBP2 NRDC NREP NSMCE1 NT5DC2 NT5E NUCB2 NUCKS1 NUDT3 NUP62CL ODC1 OLA1 OLFML3 OST4 OXA1L PABIR1 PACSIN2 PADI2 PAICS PAK3 PALLD PANK1 PAPPA PARVA PARVB PBX1 PCDH18 PCK2 PDE10A PDE1A PDGFA PDGFC PDHA1 PDLIM4 PEG10 PEG3 PEX2 PFKL PGLYRP1 PGP PHAX PHF20L1 PHLDA3 PHYH PIGX PIK3R1 PIM3 PINK1 PKM PKN1 PKN2 PKP2 PLA2G4A PLA2G5 PLAC1 PLAC8 PLD1 PLD3 PLEC PLIN2 PLIN3 PLOD2 PLPPR4 PLS3 PLXNA1 PLXNA4 PMPCB PNLIP PNLIPRP1 PNLIPRP2 PNRC2 PODXL POFUT2 POLB POLR1A POLR2G POLR2L POLR2M POR PPCS PPFIBP1 PPFIBP2 PPID PPIL2 PPM1A PPP1R16B PPP4R4 PRC1 PRDX3 PRKAR1A PRKAR2B PRKCD PRMT1 PRPF38A PRSS35 PSAT1 PSIP1 PSMA1 PSMA4 PSMA5 PSMA6 PSMB2 PSMB4 PSMB5 PSMB7 PSMC2 PSMC4 PSMC5 PSMC6 PSMD12 PSMD13 PSMD2 PSMD4 PSMD6 PSMG2 PTGES PTGIS PTGR1 PTK2B PTOV1 PTP4A2 PTPN2 PTPRD PTPRE PTPRF PURA QARS1 RAB20 RAB24 RAB31 RABGGTB RAD21 RANGAP1 RAP1A RAP1B RARS1 RASA3 RASGEF1C RASL11A RASL11B RCBTB1 RCBTB2 RCC2 RDX REEP1 REEP2 REEP5 REV3L RGCC RGS2 RGS3 RHOBTB3 RIF1 RND2 RNF114 RNF128 RNF181 RNF2 RNF208 RNH1 RP9 RPH3AL RPP25 RSPO1 RTN4RL1 RUNX1 SAMM50 SAT2 SCARB1 SCRIB SCX SDC4 SEC11A SELENOW SEMA5A SEMA5B SEMA6C SERPINE2 SERPINI1 SESN3 SF3B4 SFXN1 SGK1 SGTA SH3BP5 SH3GL2 SHISA8 SHROOM3 SIN3B SIRT2 SLC20A1 SLC24A5 SLC25A11 SLC25A3 SLC25A4 SLC30A2 SLC3A2 SLC45A4 SLC7A5 SLCO3A1 SLMAP SMAD7 SMARCB1 SMCO4 SMIM1 SMIM20 SMOC1 SMPDL3B SMPX SMTNL2 SMU1 SNAI2 SNCA SND1 SNRNP27 SNX17 SNX6 SOAT1 SOCS2 SOX11 SOX5 SOX8 SOX9 SP3 SPARC SPATS2L SPC25 SPCS2 SPHKAP SPIDR SPINT2 SPSB4 SRGAP1 SRSF9 SSBP2 SSH1 ST3GAL4 ST3GAL5 STAR STBD1 STMP1 STT3B STX18 STXBP2 SUCLG1 SULF1 SUPT4H1 SUSD3 SVIL SYCE2 SYNE2 SYNGR1 SYNM SYT7 TACC1 TAF10 TAF7 TAGLN2 TALDO1 TAPBP TBCC TCEAL8 TCF4 TCF7 TCP11L2 TEAD2 TESC TGFB1I1 TGFBI TGIF1 TGIF2 THRA TIAM1 TIMCC TIMP1 TINAGL1 TKT TLNRD1 TMC4 TMCC3 TMCO1 TMED2 TMEM108 TMEM11 TMEM147 TMEM176A TMEM176B TMEM245 TMEM35A TMEM59 TMEM64 TMPO TNFRSF19 TNNI3 TNS3 TOP2A TOPORS TP53 TPD52L1 TPGS1 TPI1 TPX2 TRABD2B TRAF3IP2 TRANK1 TRAPPC1 TRIB2 TRIM24 TRIM35 TRIM47 TRIP6 TSC22D1 TSEN34 TSHZ1 TSHZ2 TSLIG3C TSPAN12 TSPAN15 TSPAN4 TSPAN6 TSPYL1 TTC38 TTYH1 TTYH3 TWF2 TXNL1 TXNRD1 TYRO3 UBA1 UBALD1 UBB UBC UBE2C UBL7 UCP2 UGP2 UNC13B UQCRC1 UQCRC2 UQCRQ UROD USP1 USP3 USP50 UXS1 VAMP5 VAPA VASP VAT1 VAV3 VCP VDAC1 VEGFA VMP1 WDR1 WEE1 WIPF3 WNT4 WNT6 WSB1 WSB2 WT1 WWC2 XBP1 YBX3 YIPF3 YWHAH ZBTB10 ZBTB20 ZBTB7C ZC3H7B ZC3HAV1 ZCRB1 ZDHHC2 ZFP36L1 ZFP36L2 ZNF207 ZNF277 ZNF398 ZNF503 ZNF517 ZNF672 ZNF703 ZNF771 ZNRF2
Column: ijbsv21p6599s4.xlsx-Supp_Table_4_-_DEA_Serto_v_Pr-Supplementary_Table_4_-_DEA_Sertoli_v_Pre-supporting_Mouse

Genes (215): ADI1 ADRA2A AKIRIN1 ALDH1A2 ANXA2 ANXA5 ANXA6 APOE AQP3 ARHGAP29 ARL4A ARL4D ATF3 ATP1B1 ATXN1 BBX BCAT2 BIK BIRC5 BLVRA BTBD3 CA9 CALB2 CARMIL1 CCBE1 CCDC73 CCKBR CCN1 CCN2 CCS CD63 CDH7 CDKN1C CEMIP2 CENPF CENPV CMTM3 CNTLN COL11A1 COL14A1 COL1A2 COL3A1 COL4A1 COL4A2 CPA2 CPE CPVL CRABP2 CRB2 CRIPTO CTNNAL1 CWC27 CXCR4 CYP4X1 CYSTM1 DCN DEPP1 DIPK2A DMRT1 DNAJB9 DNAJC15 DPEP1 EEF1B2 EMP3 EPCAM EPHX1 EPSTI1 EZR FABP5 FGFR1 FHIT GABRG1 GADD45G GAS1 GATM GHRL GLIPR2 GRN HMGB2 HSD17B14 HSPB1 ID1 ID3 IDH1 IFI44L IGF2 IGF2BP2 IGFBP3 IGFBP7 IRS1 IRX3 ISG15 ISLR JADE1 JUN KANK4 KCNK6 KCTD8 KDR KLF6 KLK11 KRT19 LAPTM4B LAYN LDHA LGALS1 LGALS3 LHX2 LHX9 LMO4 LRRC17 LRRN3 LY6H LYPD1 MAFB MAGED1 MAGED2 MAP1LC3A MAP2 MAP4K4 MAPK13 MEIS2 MGST2 MKI67 MLLT11 MMD MME MSMO1 MXRA8 NIBAN1 NPNT NPY NPY1R NR0B1 NR2F2 NRXN3 OAZ2 OSR1 PBX1 PCDH17 PCOLCE PCSK1N PGRMC1 PHACTR2 PHGDH PHLDA1 PHLDB2 PITPNC1 PLAAT1 PLAC1 PLD3 PLEKHH2 PLK2 PODXL PPA1 PRSS23 PRSS35 PTBP3 PTPRF RAB11FIP2 RASGEF1B RASL12 RBBP7 RBPMS REC8 RGS10 RHOB RHOBTB3 RPRM SAT1 SBSPON SELENOP SERPINE2 SETDB2 SFRP1 SH3BGRL3 SIGIRR SLC16A10 SLC1A3 SLCO3A1 SLMAP SMC4 SORD SOX4 SREK1IP1 STC1 STRA6 STT3B SUCO SVBP SYCN SYNDIG1 TAC1 TK1 TMEM141 TMPO TNFRSF1B TNNT1 TOP2A TPM1 TRAPPC2L TRPM3 TSC22D1 TSC22D3 TSPAN8 TSPO TXLNG UBE2C UNC5B UPK3B USP46 WNT2B WNT5A WNT6 XBP1
Column: ijbsv21p6599s4.xlsx-Supp_Table_5_-_DEA_Pre-gran_v-Supp_Table_5_-_DEA_Pre-gran_v_Pre-supp_Hum

Genes (470): AASDHPPT ABRACL ABTB2 ACTN1 ACTR3 ACTR6 ADAMTS1 ADAMTS19 ADAMTS9 ADH5 AGPAT4 ALAS1 ALDH1B1 ALDH3B1 AMOTL2 ANO1 ANP32E APOC1 APOE APP ARHGAP29 ARID5B ARL6IP1 ASNS ATF3 ATF4 ATG101 ATP1A1 ATP2B1 ATP5F1B AXIN2 B2M BACE2 BACH1 BAMBI BARX2 BCAR1 BCL2L11 BEX3 BLTP3B BRD2 BRI3 BRIX1 BTG2 BUD31 C1QTNF4 C1orf122 CACNA1D CALR CALU CAMKK2 CAP1 CAV1 CBLN4 CCDC34 CCT2 CCT3 CCT6A CCT7 CCT8 CD164 CD2AP CD44 CDC42EP3 CDC42EP5 CDC42SE2 CDK14 CDKN1C CDV3 CEBPD CGN CIB2 CITED2 CKS2 CLN3 CNN2 CNTLN COL12A1 COPB2 COPS3 COPS5 CORO1C COX6B2 COXFA4 CPA1 CPNE8 CREB5 CREG1 CSGALNACT1 CSRP1 CTNNA1 CUL4B CXCL12 CXXC5 CYBA CYGB CYP11A1 CYP26B1 CYP51A1 CYTH2 DCT DDAH1 DDB1 DDIT4L DDOST DDX3Y DMRT1 DNAJA1 DNAJA2 DNAJB4 DNAJB6 DNAJB9 DNAJC15 DNAJC3 DNPEP DNTTIP2 DPF3 DUSP4 EFNA1 EFNB1 EGFL6 EGR1 EIF2S1 EIF3D EIF3F EIF3L EIF4A1 EMB EMX2 ERP44 ETF1 ETNK2 ETV5 EWSR1 EZH2 F11R F3 FAM181B FAT1 FBLN2 FBN2 FDFT1 FDPS FDX1 FERMT2 FGFR2 FHL2 FKBP9 FOLR1 FOS FOSL2 FOXL2 FRMD4B FST FXR1 FXYD6 FYRD1 GABARAPL1 GADD45A GADD45G GART GAS6 GATM GEM GGNBP2 GK5 GLRX5 GLUL GMPS GNG13 GPC3 GPC6 GPCPD1 GPI GPR37 GRB10 GSN GSTK1 GTF2A1 GTF2E2 GXYLT2 HACD2 HBP1 HDAC1 HECW2 HES1 HEY1 HK1 HMCN1 HMGB2 HMGCS2 HMOX1 HNRNPA3 HNRNPDL HNRNPH1 HNRNPM HPCAL1 HS3ST3A1 HS6ST1 HSP90AA1 HSP90B1 HSPA5 HSPA8 HSPA9 HSPH1 HYCC1 ID1 ID3 IDI1 IGF2BP1 IGFBP2 IGSF3 ILF2 INHA INPP1 INSIG1 IRF2BPL IRS2 IRX3 IRX5 ITPR2 JUN KANK3 KHK KIF26A KLF4 KLF6 KLHL23 KNOP1 LBX2 LGALS1 LGR4 LGR5 LMO4 LPIN2 LPL LRRN1 LZTS1 MAFK MAGED1 MAGOH MAPK13 MATN2 MBNL2 MBNL3 MCM7 MDFI MEIS1 MEIS2 MGP MGST3 MICU1 MIDN MMP2 MSMO1 NAAA NARS2 NASP NCAM1 NCBP2AS2 NECAB3 NEDD9 NENF NET1 NFIL3 NFXL1 NICOL1 NKD1 NOAZFP NOP56 NOP58 NOPCHAP1 NPPC NR0B1 NR2F2 NR4A1 NR4A2 NR5A1 NR6A1 NRN1 NRTN NSG1 NUDT19 NUP62CL OBSL1 OGT OLFM1 OLFML3 P4HA1 PAM PBK PCBD1 PCP4L1 PCSK5 PDE1A PDGFA PDGFC PDIA3 PDIA4 PDIA6 PGD PHF14 PHLDA1 PHLDB2 PIK3R1 PKM PKP2 PLA2G1B PLA2G4A PLAA PLAC1 PLD5 PLOD2 PLS3 PMPCB PNLIP PNLIPRP1 PNLIPRP2 POLR2M PPAT PPIC PPP4R1 PPT1 PRKCSH PRMT1 PRMT2IP PRPF38A PSMA6 PSMB7 PSMC2 PSMC4 PSMC5 PSMC6 PSMD1 PSMD11 PSMD12 PSMD2 PSMD4 PTBP1 PTGR1 PTP4A3 PTPN12 PUF60 PYCARD QKI QSOX1 RAB24 RABGGTB RAD23B RALGPS2 RANGAP1 RAP1A RARS1 RASL11B RBBP7 RBBP8 RGCC RGS2 RND3 RNF181 RNF19A RNF19B RNF2 RNH1 ROBO1 RPF1 RPL26 RRM1 RSL1D1 RSPO1 RYR2 S100A1 S1PR1 SARAF SCARB2 SCRN1 SEC13 SEC14L1 SEL1L3 SEMA3C SERINC3 SERPINE2 SERPINI1 SF3B4 SFR1 SGK1 SGMS1 SHROOM3 SKIL SLC25A5 SLC3A2 SLC48A1 SMC4 SMIM1 SMOC1 SMOC2 SMPX SMU1 SND1 SORBS2 SOX11 SOX9 SP5 SPARC SPIDR SQSTM1 SSB SSBP4 ST3GAL4 ST6GAL1 STAMBPL1 STAR STBD1 STIP1 STT3B STUM SURF4 SVBP TAX1BP1 TCEA3 TCF12 TGFB1I1 TGFBI TGFBR3L TGIF1 THBS2 TKT TLE4 TMEM108 TMEM141 TMSB4X TNFRSF19 TNNI1 TPD52L1 TPM1 TPM4 TPRG1L TPST2 TRIB1 TRIB2 TSPAN15 TSPO TTC38 TUBA1A TUBB2B TUBB4B TXNL1 UBA2 UBA7 UBALD1 UBC UBE2L6 UCK2 UMPS USP3 VCP VDAC2 WFDC1 WNT6 XBP1 ZBTB10 ZBTB7C ZEB2 ZFP36L2 ZFPM2 ZNF207 ZNF277 ZNF655 ZNF771 ZYX
Column: ijbsv21p6599s4.xlsx-Supp_Table_6_-_DEA_Pre-gran_v-Supp_Table_6_-_DEA_Pre-gran_v_Pre-supp_Mouse

Genes (186): A4GALT ACSM3 ACTC1 AKAP12 AP1S2 APOA1 APOBEC3H AQP3 ARHGAP29 ATP1A1 ATP1A2 ATP1B1 BCAM BTG3 CALY CAV1 CCN1 CCN2 CD22 CD47 CDKN1C CITED2 CKS1B CLDN11 CNMD CNTFR COL18A1 COL1A1 COXFA4L3 CPE CPVL CRLF1 CXCL14 CYP17A1 CYP1B1 CYTL1 DDX3Y DIPK2A DMRT1 DPP10 DSEL DUSP2 ECRG4 EMX2 EPHA4 EZR FAH FAM89A FBXO17 FBXO32 FGFR1 G0S2 GADD45G GFRA3 GPR37 GRID2 GRIN2A GRN GYPC HEY2 HOPX ID1 ID2 ID3 IGF2 IGFBP3 IGFBP4 IGFBP5 IGFBP7 IL17B ISG15 ITM2B ITM2C KCTD12 KCTD8 KLF6 KRT19 LAPTM4B LGALS3 LHX9 LRRN3 LRRTM1 LSAMP LTBP1 LYPD1 MAG MAGED1 MAP1LC3A MAP4K4 MARCHF3 MBNL3 MFAP2 MFAP4 MGST3 MIMS2 MLLT11 MMD MME MYL9 MYLK MYO10 NCAM1 NDP NDRG2 NPY NPY1R NRGN NSG1 NTRK2 OLFM2 PAX8 PCOLCE PDK1 PDLIM4 PDLIM7 PDXK PERP PLAAT1 PLAT PLAU PLEKHH2 PLLP PNOC PRKG1 PRSS35 PRXL2A PTBP3 PTGS1 RASGEF1B RBFOX1 RCN1 RNASE1 S100A10 S100A11 SAMD11 SEPTIN6 SERPINA5 SFRP1 SH3BGRL3 SIGIRR SLBP SLC16A11 SLC25A38 SLC35F2 SLC40A1 SLMAP SMC5 SMCO4 SNAI2 SOCS3 SORBS2 SORD SPARC SPATS2L SPRY1 SST STAR STK17B STT3B SUCO SYT1 TAC1 TBX1 TCF4 TINAGL1 TJP1 TMEM100 TMEM106C TMEM50A TMEM59L TOP2A TSPAN5 TSPAN8 TUBB2B TUBB6 TXNIP UBE2C UCHL1 VCAN VSNL1 WFDC1 WFDC2 WNT2B WNT6 WT1 ZFYVE21
Column: ijbsv21p6599s4.xlsx-Supp_Table_7_-_DEA_SLC_v_Pre-s-Supp_Table_7_-_DEA_SLC_v_Pre-supp_Human

Genes (372): AASDHPPT ABRACL ACTR3 ACTR6 ADAM8 ADAMTS1 ADAMTS16 ADGRL3 ADM ADPGK AEBP1 AGPAT4 AKT2 ALDH1A3 ALDH1B1 ALDH3B1 AQP5 ARHGAP29 ARHGAP42 ARPC1B ASNS ATF3 ATG101 ATP1A1 AXIN2 BARX2 BBLN BCAM BLTP3B BMP2 BST2 BTG2 C1QTNF12 CALU CAMKK2 CAP1 CAVIN3 CBLN4 CCDC61 CCDC80 CCNJL CCT3 CCT8 CD2AP CD83 CDC42SE2 CDKN1C CEBPD CGN CIB2 CITED2 CKS2 CMBL COL4A5 COL5A2 COL6A1 COL6A2 COMT CPA1 CPA2 CPNE8 CRISPLD2 CSRP1 CTXN1 CUL4B CYGB CYP11A1 CYP26B1 DAAM2 DAPK1 DBI DCT DDAH2 DDIT4L DLC1 DLK1 DMRT1 DNAJA2 DOCK4 DPYSL2 DRP2 DUSP4 EGFL6 EGR1 EIF2S1 EIF4A1 EMB ENPP2 EPHA4 ETF1 ETNK2 F11R F3 FAM181B FDPS FDX1 FHL2 FKBP9 FMNL2 FRMD4B FXYD1 FXYD6 G6PC2 GADD45G GART GATA4 GATA6 GCC2 GEM GK5 GLUL GM2A GMPS GNG12 GNG2 GPC3 GPI GPR37 GPRC5B GREB1 GSTK1 GTF2A1 GTF2E2 HACD1 HAUS7 HBE1 HEY1 HK1 HMGB3 HMOX1 HNRNPA3 HNRNPDL HNRNPM HS6ST1 HSBP1L1 HSP90B1 HSPA8 HSPB1 HSPG2 HTRA1 ID1 ID2 ID3 IDH1 IDI1 IFNAR1 IFNGR2 IGF1R IGFBP5 IL6ST INHA INSIG1 ITM2A ITPR1 JADE1 JAKMIP1 KCTD14 KDM3A KIF26A KITLG KLF4 KLF6 KLHDC8B KLHL23 KNOP1 KRT8 KYAT3 LAPTM4B LDHA LGALS1 LHX9 LIMA1 LMO4 LPL LRRN1 LSP1 LTBP1 LYPD1 MAF MAP3K1 MAPK13 MARCKS MATN2 MCM5 ME2 MED13L MEIS2 MEST METTL24 MEX3C MFAP2 MICAL2 MIF4GD MMP15 MORF4L2 MRO MSI2 MSMO1 NAAA NARS2 NASP NAV2 NBL1 NCAM1 NFAT5 NFIB NKD1 NOP58 NOPCHAP1 NPPC NR2F1 NR4A1 NR4A2 NR5A1 NR6A1 NREP NRP1 NUCB2 NUDT19 NUP62CL OBSL1 OGT OLFML3 P4HA1 PACSIN2 PAM PANK1 PAX8 PBK PCBD1 PCSK5 PDGFA PDGFC PDIA6 PFKL PGLYRP1 PHLDA1 PIK3C2A PIK3IP1 PKM PKP2 PLA2G4A PLAC1 PLAC8 PLS3 PLXDC1 PNLIP PNLIPRP1 PNLIPRP2 POLR2G PPAT PPFIBP2 PPP4R4 PRMT1 PRMT2IP PRPF38A PSAP PSMB10 PSMC2 PSMC5 PSMD1 PSMD2 PSMD4 PTGR1 PTPN13 PTPRD RAD23B RALGPS2 RANGAP1 RAP1A RARRES2 RASL11A RBBP7 RBBP8 RBMS3 RBMX RBP1 REEP1 RGCC RGS2 RLIM RNASE4 RNF128 RNF181 RNF19B RNF2 RNH1 ROBO1 RPH3AL RPN2 RPP25 RRAS2 RUNX1 SAT2 SEL1L3 SELENOP SEMA3C SERINC3 SERPINI1 SGK1 SGMS1 SH2D4A SHROOM3 SIVA1 SLC25A21 SLC25A5 SLC48A1 SMIM1 SMIM36 SMOC1 SMOC2 SMPX SMU1 SND1 SOAT1 SORBS2 SORL1 SP3 SPARCL1 SPHKAP SPIDR SSB ST8SIA1 STAMBPL1 STAR STIM1 STIP1 STK24 STRA6 STT3B STXBP2 SULF1 SURF4 SVBP SVIL TBX2 TENM4 TGFB2 TGIF1 THRA TIMP1 TKT TLE4 TLN2 TMEM108 TMSB4X TPI1 TSLIG3C TSPAN13 TTC38 TUBB2B TUBB4B TULP2 TXNL1 UBA1 UBC UBE2L6 UCK2 UNG USP3 VAMP8 VAPA VAV3 VCP VGLL4 WNT4 WNT6 XBP1 ZBTB20 ZFP36L2 ZNF277 ZNF703
Column: ijbsv21p6599s4.xlsx-Supp_Table_8_-_DEA_SLC_v_Pre-s-Supp_Table_8_-_DEA_SLC_v_Pre-supp_Mouse

Genes (473): AAMDC ABCA5 ABHD12 ACLY ACOT7 ACSL4 ACSM3 ACSS1 ACSS2 ADAMTS1 ADAMTS12 ADI1 AHNAK AIF1 AK1 AKAP12 ALAS1 ALCAM ALDH1A2 ALDH1B1 ANXA5 APOA1 APOC1 APOE APRT ARID5B ARL4A ASS1 ATP2B1 ATP5MK AURKB AVPI1 B4GALT1 BAMBI BBS2 BGN BIRC5 BNIP3L BOC BOLA3 BST2 C12orf57 C1QBP C1orf198 C2CD2 C6orf132 CALB2 CARHSP1 CAV2 CBX1 CCDC124 CCDC34 CCDC69 CCDC80 CCN1 CCND1 CD248 CD46 CD9 CDC42EP1 CDC42EP4 CDCA7L CDK1 CDKN1C CDV3 CENPF CENPW CERCAM CHP1 CHST2 CILP CISD1 CKS1B CLDN11 CLEC11A CNN2 CNTFR COL14A1 COL15A1 COL1A1 COL1A2 COL3A1 COL6A2 COL6A3 COMT COX14 CPE CPEB4 CPXM1 CRABP2 CRIP2 CSRP1 CTNNAL1 CTNNB1 CXCL12 CYB5A CYB5B CYB5R3 CYBA CYP11A1 CYP17A1 CYTL1 DBI DBN1 DCN DDAH2 DECR1 DEK DES DHCR24 DHCR7 DMKN DUSP9 ECE1 ECH1 EDNRA EDNRB EFEMP2 EFNA4 EGR1 ELN ELP1 EMILIN1 EMP3 EMX2 ENAH ENG EPB41L1 EPCAM EPHX1 ERG28 ERGIC1 ETFRF1 ETNK2 EVA1B EXTL2 EZR FABP3 FADS1 FADS2 FAM234A FASN FBLN1 FBLN5 FCHO1 FDFT1 FDPS FDX1 FGFR1 FGFR4 FHL3 FKBP10 FLNB FLRT2 FOS FOSB FOXO4 FSCN1 GADD45A GADD45B GADD45G GALE GALNT18 GINS2 GJA1 GNAI1 GPC3 GPX7 GPX8 GRAMD1B GRK4 GYPC H1-0 H2AZ1 HDHD3 HES1 HES6 HHIP HMGB1 HMGB2 HMGB3 HMGCR HMGCS1 HOPX HOXD9 HPGD HS3ST1 HSD17B12 HSD17B7 HSPA12A HSPB6 HSPD1 HSPG2 ID1 ID2 ID3 IDH1 IDH2 IDI1 IER2 IGF1R IGFBP2 IGFBP5 IGFBP7 INHA INKA1 INSIG1 INSR IRS1 IRS2 ISYNA1 ITGA8 ITM2A ITM2C JAG1 JPH4 JUN JUNB KANK2 KDELR1 KHDRBS1 KLF10 KLHDC8B KRT8 LBH LDB2 LDLR LGALS1 LHX9 LIPA LITAF LLPH LMNB1 LPIN1 LRRC17 LRRC4C LRRN3 LSS LTBP4 LY6H LYPLA2 MACROH2A2 MAD2L1 MAFB MAGED2 MARCKS MARCKSL1 MATN2 MCM5 MCM7 MCRIP2 MDFI MEIS1 MEIS2 MEST MFAP2 MFAP4 MGARP MGST1 MIMS2 MKI67 MMAB MPC2 MRAP MRAS MRPL41 MRPS12 MSMO1 MT-ATP6 MT-CO2 MT-ND1 MT-ND3 MT-ND4L MT-ND5 MVD MVK MXRA8 MYADM MYH10 MYH9 MYL9 MYLK NAB2 NASP NCAM1 NCLN NDFIP1 NES NFE2L1 NFIA NFIB NKAIN4 NPC1 NPW NPY NR2F1 NR5A1 NREP OAT OGN OPTN PAFAH1B3 PANK3 PAPSS2 PBXIP1 PCBD1 PCDH18 PCDH9 PCGF2 PCOLCE PCSK6 PDGFRA PDGFRB PDLIM7 PEG3 PHGDH PHLDA1 PKDCC PLAAT3 PLAC1 PLAC9 PLAT PLEK2 PLEKHA5 PLEKHO1 PLIN2 PLK2 PLPP1 PLTP PNPLA2 POLR2L POR POSTN PPP1R14A PPP1R15A PRDX1 PRDX3 PRICKLE1 PRKACA PRKAR2B PRRX1 PRSS23 PRUNE2 PSAT1 PTCH1 PTCH2 PTK7 PTN PTRH1 PTS RAMP2 RASD1 RBMX RBP1 RCN1 REN RGS16 RGS5 RHBDD2 RHOB RHOD RHOF RND3 RNF24 RPRD1A RRM2 RSPO3 RUNX1T1 S100A11 S100A13 S100A16 S100A6 SC5D SCAP SCARB1 SCPEP1 SCUBE1 SELENOM SEPTIN11 SEPTIN7 SERPINA5 SERPINE2 SERPING1 SERPINH1 SF3A2 SLC16A9 SLC25A1 SLC25A37 SLC41A1 SLC66A3 SLC8B1 SMC2 SMC4 SMIM1 SMS SNAI2 SNCA SNCG SNRNP25 SOCS3 SOX4 SPARCL1 SPRY1 SQLE SREBF2 SSBP2 SSR2 ST6GALNAC1 STAR STARD4 STC1 STMN1 STRA6 STXBP1 SYT1 TAX1BP3 TCEAL7 TCF21 TCF4 TEAD2 TGFB1I1 TGFBI TGFBR3 TGIF1 THY1 TIMM13 TIMM17A TIMM8B TK1 TLE1 TM7SF2 TMEM100 TMEM123 TMEM64 TMEM97 TMPRSS9 TNNI1 TNS2 TNXB TOP2A TOR2A TPM1 TPRKB TRAPPC6A TSC22D1 TSHZ3 TUBA1A TUBA1B TUBB TUBB4A TUBB6 TUSC3 TXNRD1 TYMS UBE2C UBE2E3 UBL3 UCHL1 UCP2 UQCC5 VAT1 VCAM1 VCAN VIM WBP2 WFDC1 WLS WT1 ZFP36 ZFP36L1 ZNF503 ZWINT ZYX
Column: ijbsv21p6599s4.xlsx-Supp_Table_9_-_DEA_FLC_v_Stero-Supp_Table_9_-_DEA_FLC_v_Stero_Prog_Human

Genes (938): AACS AARS1 ABCA1 ABHD2 ABHD4 ABRACL ACAD8 ACADM ACADS ACAT1 ACBD5 ACE2 ACLY ACO2 ACSBG1 ACSL4 ACSS2 ACTA2 ACTG1 ACTN1 ADCK5 ADGRL1 ADGRL2 ADGRL3 ADH5 ADIPOR1 ADIPOR2 AEBP1 AFF3 AGPAT2 AGT AHCYL2 AHNAK AIFM1 AKT1 AKT2 ALAS1 ALCAM ALDH1B1 ALDH1L1 ALDH3B1 ALDOC ALKBH7 AMER1 ANAPC13 ANAPC16 ANKRD13A ANXA2 AOC3 APH1A APLP2 APOC1 APOE APRT ARF5 ARF6 ARID5B ARLN ARMCX2 ARMCX6 ARPC1B ARX AS3MT ASAH1 ASS1 ATOSA ATOX1 ATP1A1 ATP1B2 ATP1B3 ATP2A2 ATP2B4 ATP5MC3 ATP6AP1 ATP6V0A1 ATP6V0B ATP6V0E1 ATP6V1E1 ATP6V1F ATP6V1H ATRAID AUTS2 AVPI1 BAG1 BAMBI BBLN BCAR3 BCAT2 BCL10 BCL2 BCL7C BGN BICC1 BIRC5 BMP2 BMPR2 BNIP3 BOLA3 BST2 BZW2 C18orf32 C1QTNF6 CACNB3 CALD1 CALML4 CALR CAMK1 CAMKK2 CANX CAPN9 CASKIN1 CAV1 CAVIN1 CAVIN3 CBLN1 CBX1 CBX5 CCDC107 CCDC28B CCDC34 CCDC80 CCNA2 CCNB2 CCND1 CCS CD151 CD36 CD47 CD81 CD82 CDC42EP3 CDC50A CDCA3 CDCA4 CDCA7 CDCA8 CDH11 CDK1 CDK16 CDK2AP2 CDK4 CDKN1C CDON CEBPA CEBPB CENPA CENPE CENPF CENPH CENPM CFL1 CHCHD10 CHKA CHST15 CITED2 CKB CKS1B CLCN5 CLIP3 CLMP CLPS CLU CLUH CMTM3 CNN2 CNRIP1 COBLL1 COL1A1 COL1A2 COL26A1 COL4A1 COL4A2 COL5A1 COL6A1 COL6A3 COLEC12 COMMD6 COPS7A COPZ2 COTL1 COX14 COX18 COX6A1 COX7A1 CPA1 CPE CPED1 CPLX2 CPNE8 CPQ CREB3 CRY1 CSRP1 CSRP2 CTSB CTSF CTXN1 CXCL12 CXXC5 CYB5A CYB5B CYC1 CYGB CYP11A1 CYP17A1 CYP1B1 CYP26B1 CYP51A1 DAB2IP DACT1 DAG1 DBI DBN1 DCAKD DDAH2 DDIT3 DDIT4L DDRGK1 DDX39B DEK DERL1 DERL2 DESI1 DHCR24 DHCR7 DLC1 DLGAP1 DLK1 DNAJB4 DNAJC15 DNAJC9 DNPEP DOCK4 DPF3 DST DTL DUSP6 DUT DYNLL2 ECHS1 ECI1 EDNRA EFHD1 EFNA4 EFNA5 EFNB1 ELK3 ELOVL1 ELOVL5 ELOVL6 EMC7 EMC9 EMILIN1 EMP1 EMP2 EMX2 ENC1 EPB41L2 EPHX1 EPS15 ERG28 ERGIC3 ERLEC1 ESR1 ETFA ETFRF1 ETNK2 ETS1 EZH2 FABP3 FADS1 FADS2 FAM110B FAM111A FAM181B FAM222A FAM234A FAT1 FBLIM1 FBLN1 FBN2 FCHO1 FDFT1 FDPS FDX1 FGFR1 FGFR2 FGFRL1 FKBP5 FLNA FMC1 FN1 FNDC1 FNDC4 FOLR1 FREM1 FSCN1 FSTL1 FUOM FXYD1 FXYD6 GAA GABARAPL1 GADD45B GADD45G GADD45GIP1 GALNT10 GAS1 GAS6 GDE1 GGH GHITM GHR GINM1 GINS2 GJC1 GKAP1 GLI2 GLIPR2 GLRX GLRX5 GLTP GM2A GMNN GMPR GNAS GNG11 GNG2 GOT1 GPC4 GPC6 GPHA2 GPI GPRC5A GPX3 GPX4 GRAMD1B GRB10 GRB14 GREB1 GRHPR GRINA GSG1L GSTM2 GUSB HADH HADHA HAGH HAO2 HAUS7 HBE1 HELLS HES1 HES6 HEYL HHIP HIBADH HIC1 HIGD1A HIPK2 HMCN1 HMGB1 HMGB2 HMGB3 HMGCR HMGCS1 HNRNPA1 HNRNPR HOXC8 HOXD9 HRAS HS3ST1 HS6ST2 HSD11B2 HSD17B11 HSD17B12 HSD17B7 HSPA12A HSPB1 HSPD1 HTRA3 HYCC1 ID1 ID2 ID3 IDH1 IDI1 IFT20 IGF2R IGFBP2 IGFBP4 IGFBP5 IGFBP7 IGSF11 IMPDH1 IMPDH2 INHA INSIG1 IQGAP2 IRF2BPL IRF8 ISLR ISYNA1 ITGA8 JAG1 JAK1 JAK3 JUNB JUND JUP KANK1 KCNE5 KCNK3 KDELR3 KGD4 KHDRBS1 KIAA1217 KIT KLHDC8B KLHL23 KLK8 KMT5A KNSTRN LAMP1 LAMTOR4 LBH LDLR LGALS1 LGR4 LHFPL2 LHFPL6 LHX9 LIG1 LIMD2 LIN37 LIPG LMNA LMNB1 LMO4 LONP1 LPAR1 LPCAT3 LPL LRPAP1 LRRC58 LRRC75A LSP1 LSS LTBP1 LUZP1 MAF MAFF MAL MAN1A2 MAN2A1 MANF MAP1LC3A MAPK13 MAPT MARCKS MARCKSL1 MBD2 MBNL1 MCC MCEE MCM4 MCM5 MCM6 MCM7 MCRIP2 MDFIC MDH1 MDH2 ME1 MEIS1 MEIS2 MEST METRN METTL26 METTL9 MEX3A MEX3B MFAP2 MFAP4 MFGE8 MGARP MGAT4B MGST1 MGST3 MICAL2 MIEN1 MINDY1 MINDY2 MKI67 MKRN1 MMD2 MMP11 MMP14 MMP2 MPV17L2 MRAP MRPL41 MRPL57 MRPS11 MRPS24 MRPS28 MRPS5 MRPS6 MSI2 MSMO1 MT-ATP8 MT-CO1 MTHFD2 MTSS1 MVD MVK MYH10 MYL9 MYLK NAA38 NAB1 NAB2 NADK NAGLU NAP1L1 NASP NAV1 NBL1 NCAM1 NCKAP5 NCOR2 NCSTN NDEL1 NDUFA1 NDUFA6 NDUFB2 NDUFB4 NDUFB9 NDUFC1 NDUFS3 NDUFS5 NDUFS8 NDUFV3 NECTIN1 NES NFE2L1 NFIA NFIB NFIL3 NFKBIA NGFR NHERF2 NHS NICOL1 NKD1 NME4 NMRAL1 NMT2 NOP10 NPPC NPY NR2F2 NR5A1 NR6A1 NREP NRG1 NRTN NSDHL NT5C NT5DC2 NTF4 NTNG1 NUDT21 OAZ2 OBSL1 OGDH OLFML3 ORMDL2 ORMDL3 OSBPL1A OSR2 OXTR PAICS PAK3 PALLD PANK1 PAPPA PAPSS1 PARVA PC PCDH18 PCNT PCOLCE PCP4L1 PCSK6 PCYT2 PDE8A PDGFRA PDGFRB PDLIM2 PDLIM7 PDZD2 PEG3 PEX19 PEX39 PFKFB4 PGAP2 PGBD5 PGD PGM3 PGP PGRMC1 PHLDA1 PHLDA3 PHYH PIK3R1 PIM1 PKDCC PKIG PKNOX2 PLA2G1B PLCB4 PLD3 PLEKHG2 PLIN1 PLXDC1 PLXND1 PMEPA1 PMVK PNRC1 POFUT2 POLR2D POLR2L PON3 POP5 POR PPDPF PPIC PPP1R14A PPP1R14C PPP1R16B PPP1R9A PPP2CA PPP2R5B PRDX1 PRDX3 PRKACA PRKAR1A PRKAR2B PROS1 PROSER2 PRPSAP1 PRR5 PRSS35 PSAP PSMB10 PSMB3 PSME1 PTK7 PTN PTOV1 PTPRD PTTG1IP RAB11A RABEP2 RALB RALGAPA1 RAMP2 RANBP1 RAPH1 RASGRP2 RASL11A RBBP4 RBFA RBFOX2 RBM47 RBMS1 RBMS3 RBP1 RBP4 RBPMS2 RCN2 REEP3 REEP5 REN RERG RFC2 RFC3 RFC4 RGL1 RGS10 RHOU RIMS4 RND2 RND3 RNF181 ROBO2 RORA RPH3AL RPN1 RPN2 RRM1 RRM2 RSRP1 RUNX1T1 S100A11 SAFB2 SAMD14 SC5D SCAP SCARB1 SCPEP1 SCT SDC1 SDF4 SEC61B SEC61G SEL1L SELENOM SELENOS SERINC3 SEZ6L2 SFRP1 SH2D4A SHISA5 SIDT2 SIVA1 SLC12A7 SLC22A17 SLC25A1 SLC25A28 SLC25A3 SLC25A5 SLC30A2 SLC3A2 SLC45A3 SLC6A15 SLC6A4 SLC6A6 SLC7A1 SLC7A8 SLIT2 SMAD5 SMARCC1 SMARCE1 SMC1A SMC2 SMC4 SMIM1 SMIM26 SMOC1 SMOC2 SMTN SNAI2 SNAPIN SNN SNRPD1 SNRPE SOAT1 SOCS2 SOCS3 SOD1 SOD2 SOSTDC1 SOX11 SOX4 SOX6 SPARCL1 SPC25 SPHK1 SPINT2 SPOCK2 SPRY1 SPTB SQLE SQSTM1 SRA1 SREBF2 SRSF3 SRSF7 SSBP2 SSBP3 SSBP4 SSR4 SSRP1 ST3GAL1 ST3GAL5 ST6GAL1 ST6GALNAC3 ST8SIA2 STAR STARD4 STBD1 STEAP3 STMN1 STOX2 SULF2 SURF4 SUSD3 TACC1 TAF10 TAF6L TAGLN2 TAOK3 TAX1BP3 TBC1D1 TBXA2R TCAF1 TCF21 TCF3 TCF7L1 TEAD2 TECPR1 TECR TENM4 TFPI TGFB1I1 TGFB2 TGFBI TGFBR3 THBD THBS1 THRA TIA1 TIMP1 TIMP2 TIPIN TK1 TLCD1 TLE2 TLN2 TM7SF2 TMED3 TMEM108 TMEM120A TMEM123 TMEM132A TMEM147 TMEM150A TMEM164 TMEM205 TMEM214 TMEM35A TMEM50A TMEM59 TMEM86A TMEM97 TMPO TMPRSS13 TMSB10 TMSB4X TNFAIP8 TNNI1 TNNT1 TNS3 TOB1 TONSL TOP2A TOR1AIP1 TP53 TP53INP2 TPD52L1 TPM1 TPM3 TPM4 TPP1 TPRG1L TRAF3IP2 TRAPPC6A TRAPPC6B TRIL TSHZ2 TSHZ3 TSPAN15 TSPAN18 TSPAN9 TST TTC3 TTYH3 TUBA1B TUBB TXNDC5 TYMS UBA1 UBA7 UBC UBE2C UBE2D1 UBE2M UBL3 UBXN1 UGDH UHRF1 UNC119 UNC5C UQCR10 UQCRQ USP50 VAPA VASH2 VASN VAT1 VCAN VGLL4 VIM VPS37A VSNL1 VSTM4 WASF2 WBP2 WFDC1 WIPI1 WNT5A WNT6 WSB1 WSB2 WT1 XPR1 YIPF1 YPEL3 ZBTB7A ZC3HAV1 ZCCHC3 ZEB1 ZFAND5 ZFHX3 ZFP36L1 ZFP36L2 ZFTRAF1 ZMAT5 ZMYM3 ZNF22 ZNF266 ZNF428 ZNF503 ZNF641 ZNF664 ZNRF2
Column: ijbsv21p6599s4.xlsx-Supp_Table_10_-_DEA_FLC_v_Int-Supp_Table_10_-_DEA_FLC_v_Int_Prog_Mouse

Paper: PMC12631067
